Source: Rummagene, which extracts columns of genes from supplementary tables. Genes are given as human symbols even where the study used another organism, and not in the table's order.

Genes (372): ACTA2, PLAC9, ADH1B, PTN, EFEMP1, TNFSF13B, F2R, CDK1, HAPLN1, ABCA8, TMEM119, THBS2, RPL3, IGFBP7, TPPP3, SCARA5, CCL19, MYC, UGT3A2, MT-CO1, CENPX, APCDD1, HLA-DRA, SPARC, GNG11, RRM2, TK1, CCN5, NFKBIA, WIF1, TNNC1, HSPB3, ITGA6, HMGB1, RPS24, PLPP3, CXCL12, CD9, DNAJB1, COL5A2, EDNRA, PLA2G2A, CLU, SLC25A5, TMEM176B, COL5A1, COL18A1, RGCC, THBS1, FGL2, TM4SF1, SPARCL1, COCH, DDAH2, NASP, NR4A1, FZD1, LSP1, PCSK1N, SLC22A3, CAV1, EIF4A3, COL21A1, COL14A1, CPXM2, PRSS23, PCNA, ECRG4, ASPN, TYMP, LGALS1, COL13A1, SOD3, GDF10, RSPO4, IGFBP5, S100A6, SLPI, DUSP1, CYB5R3, PLK2, COL11A1, ADIRF, SLBP, IGFBP4, C1S, COL6A1, CD55, COL12A1, MEIS2, SLC2A1, C1QTNF3, RPL4, ANGPTL2, EEF2, MME, SGCA, PFN1, CRABP2, COL1A2, SOD2, ZWINT, CTHRC1, COL6A3, PPIC, MT1X, MT1M, ELN, CFH, TWIST2, SSPN, CCL2, RBP5, TPM2, EDNRB, SFRP2, IGFBP2, MFAP5, SDCBP, BGN, RPLP1, ANXA1, NR4A2, NNMT, HSPA2, PCOLCE2, AKR1C3, CARHSP1, CYP1B1, MYL9, JUNB, BIRC5, PLPP5, DEK, CH25H, CYGB, KDELR2, STC2, CALD1, SOCS3, MYOC, SERPINE2, TUBA1A, TNXB, PGRMC1, CRIP1, NR2F2, DPEP1, F13A1, QPCT, COL3A1, IRF1, CLEC2A, ARF4, DIO2, APOC1, FRZB, COL6A2, EMP2, TPM1, MYL4, FGFBP2, CCDC3, RPL30, ARID5B, AOPEP, RANBP1, ENHO, SCN7A, TNFAIP6, DDIT4, SNRPB, PLXDC1, RPL31, MFGE8, CENPU, CTSD, THY1, TIMP3, ISG15, F10, TGFBI, ATF3, CYCS, MMP2, NOVA1, TMEM176A, TYMS, C1orf198, SMOC2, CXCL14, SFRP4, TNN, CTSC, STMN2, PERP, RPS3A, PAM, COMP, IGFBP6, MAMDC2, SAA1, SERPINH1, CCND1, ANGPTL7, UAP1, RPL8, PDGFRL, TUBA1B, FBN1, RPLP0, GAS6, ACTG1, WFDC1, CST3, LY6E, PTGDS, CCN2, APOE, COL1A1, FIBIN, GEM, STMN1, CTSB, SRPX, RPS4Y1, NKD2, TXNIP, CLEC11A, LUM, GPM6B, PTMA, MAFB, DNAJA1, CTSH, IFI6, FBLN1, COL23A1, OSR2, GSN, HELLS, CSRP1, COL6A5, GGT5, IGFBP3, DUT, LGALS3, MGST1, JUN, PNRC1, SLITRK6, GPC3, AMD1, HMGN2, A2M, H2AZ1, CEBPD, MARCKSL1, CFD, C7, PMEPA1, CXCL3, HES1, MIF, MRPS6, PPP1R14A, MKX, EIF1, DCN, HLA-B, RPL34, AKAP12, DPT, MT2A, IFITM1, TNMD, SVEP1, MFAP4, ITM2A, C3, PCLAF, LTBP4, NGFR, BTG2, CPE, SERF2, H4C3, TCF4, PLP2, TSPAN8, EMID1, CYBRD1, SBSPON, FMOD, CCDC80, MEF2C, IFITM3, RHOB, TMSB4X, CD74, AKR1C1, HLA-DRB1, LAMC3, ZFP36, HPGD, GAPDH, DKK2, ADM, IER2, PKM, EGR1, CRABP1, DKK3, DDX5, PRELP, NTRK2, RARRES2, RGS2, AEBP1, CALM2, MT-ATP6, OGN, RND3, MARCKS, ARHGAP15, COL4A1, GPX3, POLR2L, HMGB2, IER3, FN1, FHL1, SFRP1, B2M, NBL1, APOD, POSTN, RGS16, TNC, IL11RA, CD34, TUBB, S100A13, CKB, NUSAP1, TAGLN, RPL39, HSPA8, SELENOP, HTRA3, PI16, CXCL2, TIMP1, RPS2, MEOX2, SERTAD1, C12orf75, TXN, UBE2C, NPM1, IFI27, ANGPTL5, PLIN2, HSP90AB1, AQP1, KLF5, MGP, CRYAB, NDNF, BTG1, PPP1R15A, BRD2
Column: 41467_2021_24607_MOESM8_ESM.xlsx-ourfibV5_top50genes_csv-Unnamed_1
Caption: Supplementary Dataset 5

Genes (29): COL5A2, BGN, TNC, LGALS1, COL1A2, COL3A1, COMP, CCN2, SFRP2, SMOC2, MMP2, ADM, COL5A1, COL12A1, SERPINH1, COL6A3, SPARC, FN1, LUM, ARF4, SERPINE2, COL6A2, IGFBP4, POSTN, COL1A1, ELN, GAS6, SAA1, THBS1
Column: 41467_2021_24607_MOESM9_ESM.xlsx-analysis_txt-Unnamed_7
Caption: Supplementary Dataset 6

Genes (338): DNAJB1, ACTG1, SFRP2, RPS2, CFH, AOPEP, FIBIN, TGFBI, THY1, NR4A2, APOE, C1R, C1S, STMN1, CYBRD1, TNMD, DDAH2, SCARA5, SFRP1, GAPDH, RPS27A, WFDC1, IFITM3, TIMP3, TXNIP, FGL2, LEPR, COL14A1, MRPS6, CCN1, KLF4, AMD1, ITM2A, CCDC80, GDF10, RPS21, NFE2L2, CDKN1A, TYMP, COL1A2, OSR2, SPARCL1, LRRC17, CRYAB, COL4A1, MEF2C, PLEKHA4, SGCA, PPP1R15A, SLC2A1, RPL34, RPS12, HES1, CXCL3, IRF1, CSRP1, CYB5R3, ANGPTL2, SOD2, RPL38, TNFSF10, JUN, SCN7A, PCSK1N, RPL37, NTRK2, CTSC, POLR2L, EFEMP1, TCF4, LGALS3, RPS27, GGT5, HSP90AB1, IGFBP4, COL6A1, RPS3A, FKBP1A, TPM2, PLA2G2A, APOC1, CCDC146, PRSS23, COXFA4L2, PLPP5, MYL9, IGFBP7, RPL31, CCL19, IL32, MYOC, TM4SF1, CCN2, AKR1C3, DIO2, BGN, ASPN, MGP, ATF3, SSR4, CD55, MARCKS, COL21A1, FHL1, HLA-C, CTSH, DDIT4, PAM, EDNRA, NR4A1, SLPI, IER2, COMP, BTG2, ADM, CRABP1, ACTA2, HSPA1A, PLIN2, SOCS3, APCDD1, COL12A1, CCL2, IER3, COL1A1, MDK, DKK2, POSTN, CXCL12, GREM2, CCN5, ADH1B, RPS23, PTMA, MGST1, HEXIM1, HTRA1, EGR1, CRABP2, DPT, EPHX1, CLEC11A, RPL5, RARRES2, PLAC9, HSPA8, TAGLN, RPS11, ANGPTL5, F13A1, PSME2, NPC2, MFAP4, QPCT, HLA-A, BRD2, RBP5, HSPA1B, GADD45B, UAP1, RPL22, ASIP, RHOB, ECRG4, RPS29, CD74, RPL35A, TNFAIP6, MARCKSL1, BIRC3, GPX3, HPGD, TMEM176B, SFRP4, PCOLCE2, S100A13, PTN, SOD3, FZD1, PLPP3, RASD1, FGFBP2, LY6E, PERP, NNMT, TXN, LGALS1, ADIRF, ABCA8, FMOD, FBLN1, INHBA, RPL37A, PPA1, RGS16, MYL6, MYL4, RPSA, RPLP0, RPL9, JUNB, SELENOM, CPE, RPL30, NR2F2, CD9, IFI27L2, RNH1, UGT3A2, C3, RPL23, NDNF, TMEM119, RPS24, ANGPTL7, COL6A2, TPM1, TNN, STC2, PLXDC1, IGFBP3, TNNC1, HLA-B, MT-ND3, CFD, S100A4, WIF1, PLK2, CALD1, NFKBIA, RPS13, CST3, ITGA6, CYGB, SPARC, C12orf75, CXCL2, RPS18, MFAP5, CYP1B1, IGFBP5, SERTAD1, TPM4, EDNRB, A2M, COL11A1, MT1X, RPL36, RAB13, RPLP1, HSPA2, GLUL, LTBP4, RPS15A, TSPAN8, NBL1, SVEP1, AQP1, RPL39, GEM, ANXA1, TWIST2, COL3A1, SDCBP, SGCE, COL5A1, DCN, CYCS, DPEP1, F2R, IL11RA, ID3, NKD2, VCAM1, S100A6, RPL24, CTSK, SRPX, CALM2, DKK3, SLITRK6, KLF5, PPIC, TNFSF13B, MFGE8, EIF4A3, PDGFRL, MMP2, LSP1, CLEC2A, CEBPD, C7, ARID5B, PGRMC1, EIF1, DIRAS3, IGFBP6, PHLDA1, GSN, RPL4, COL18A1, GPC3, TMSB4X, RGCC, SLC22A3, PPP1R14A, CLU, NPM1, NOVA1, PI16, MAFB, COCH, RPS20, FTH1, PLEKHH2, SERPING1, CCND1, SERPINH1, B2M, OGN, PRELP, APOD, IFI27, DDX5, NGFR, CTHRC1, MYC, PNRC1, CTSB, HSPB3, PTGDS, DNAJA1, BTG1, CXCL14, FRZB, CDH11, ELN, RPS4Y1
Column: 41467_2021_24607_MOESM4_ESM.xlsx-Table_S1-Unnamed_1
Caption: Supplementary Dataset 1

Genes (925): MT1X, CCL4, ADAMTS1, ACAP1, SERPING1, PDCD4, SERHL2, CDC42EP3, NHERF2, CALML5, MYL12A, THAP2, CAVIN3, SVIL, KRT6A, CALM2, EID1, TRIM29, CORO1A, BTG2, TUBA1B, CRACR2B, H2AZ1, SPTSSB, HMGB2, RPL13, LAMB3, CLTB, AQP3, ILK, SFRP2, SCEL, ZFP36, THY1, MT-ND4, ID1, CKS2, GFRA3, HMG20B, FSTL1, CD99, SERPINB2, RTN4, VWA5A, RPL12, MT-CO1, FXYD3, CENPF, SPAG4, CD2, GADD45B, CAV1, LY9, KRT6B, TUBB4B, LRRC26, APOE, MT-CYB, MFAP4, KRT19, PLP1, TPSAB1, PTN, NICOL1, SFRP1, CLU, SCN7A, ELF3, CEBPD, OSR2, TM4SF1, PDGFRB, TYMP, CNN3, ATP1B1, ABCA8, C1R, COX5A, KRT23, ISG15, TCIM, MDH1, SCGB2A2, CPVL, DSG1, SOCS3, DSC1, HES1, SMIM5, CFD, PDPN, PCLAF, DSP, CA2, FN1, JSRP1, COCH, CYTIP, AZGP1, AP1S2, ANGPTL2, BACE2, KPNA2, GJB6, BGN, CRYAB, DUSP2, HINT1, ALOX15B, UQCRB, PTGDS, FAM3C, OBP2B, MUCL1, TK1, SH3BGRL, MLEC, RPL8, DYNLL1, RGS5, PDLIM7, SERPINA12, CCL27, CCDC80, LGALS7B, BIRC3, ARL4A, RPL36AL, IGFBP6, CYSRT1, COX6C, S100A10, LCE2A, UBR4, AEBP1, SSPN, KRT10, CLIC1, ACADM, HMGN2, TRIB1, CDH19, RPS5, HERPUD1, IFI6, KRT8, TPD52L1, TPM2, SERPINB5, MMP2, C19orf33, IRF6, RARRES2, TIMP3, PLVAP, COMP, EPS8, RPS4X, CHCHD6, SOX4, GSN, RNASE1, ADRB2, HMGB1, TMEM91, ERRFI1, GZMA, LYPD3, BBLN, RGCC, PDIA6, PRR9, C11orf96, KRT85, MS4A6A, SPTSSA, ATP5F1E, FIBIN, SGK1, DCT, FXYD5, CA6, ETFB, NRXN1, PODXL, NDRG2, CRABP2, TXNIP, CLEC10A, GPR155, KLF5, NUSAP1, WIF1, MT-ND1, BCAS1, GIMAP7, C7, CXCL12, SSR4, JUND, PALLD, CCN5, TSC22D1, GLDN, DSTN, DNAJB1, TMSB10, KPLCE, LST1, B2M, RACK1, COL6A2, MT-ND2, ELOVL3, KRT35, TUBA1C, CD164, ACAT2, KRT17, ICAM1, LDHA, FAM25A, IL6, PMEL, POSTN, TPM1, SYNGR1, ARL6IP1, CYP1B1, ITM2B, DAD1, HLA-DPA1, BST2, BCAM, VIT, SAMSN1, EMP3, PLAUR, NCOR2, CYB5A, HOPX, WFDC12, PLEKHA4, SCGB1D2, PLIN2, SORBS2, SEMA3B, CLDN7, FXYD1, LTBP4, C5orf46, NCALD, HSPA8, NEXN, PLPP1, NR2F2, A2M, FCRLA, HSP90B1, SPRR2D, PEBP1, ACAA2, H3-3B, TUBA4A, CDSN, HLA-DMA, LMNA, SPRR2G, PLP2, FTL, RAB25, CXCL1, S100P, ERLEC1, THRSP, GLA, FRZB, SFN, HDC, BCL2A1, PPP1R12B, HCST, S100A9, GPM6B, CKB, UBE2C, APMAP, ADAMTS4, RERGL, FCER1G, RPS6, CENPW, AREG, S100A2, LCE1A, FKBP1A, LMO2, NCMAP, LCE2C, FGFBP1, PPFIBP1, LY6G6C, FOSB, AMD1, IVL, TNNC1, HSD11B1, COX7C, LAPTM4A, TYR, CPA3, DNER, CREM, GYPC, TAX1BP3, LCE1E, CD59, COXFA4, GATA2, HPGDS, IGFBP4, PDGFRL, MXRA8, CCL13, SPDEF, SNORC, NPDC1, FASN, LTB, CCN2, PDLIM1, CD69, NET1, HSPB1, CD63, PBK, MIF, VIM, PRELP, INSIG1, FLNA, PIP, GPR65, HSD11B2, BTG1, ECSCR, NNMT, MT1A, H4C3, FBLN2, CAPG, GSTP1, MMP9, ELF1, CLIC3, NSG1, JUP, ATP5F1B, COX5B, PLPP3, KRT77, CD27, KRT2, PLPP5, SCGB2A1, APP, QPCT, PTX3, LY6G6F-LY6G6D, CD36, PSAP, PMP22, SOX15, SNCA, MFGE8, MYH11, STC2, PPP1R14A, CUEDC2, EDNRB, TYROBP, CCL5, ESAM, RAMP3, BCAN, TRPM1, HLA-A, SLC26A2, DMKN, CFH, TMED10, MBP, CAVIN2, CD34, CCL8, LCE2D, TSC22D3, FADS2, MZB1, ASPRV1, NRP2, PMAIP1, IL7R, ANXA1, EPCAM, KRT79, LPP, CRABP1, PPP1R2, ACTA1, ATP1A1, S100A11, TUBA1A, GLRX, IGFBP5, TFF3, SDCBP, KPRP, ACKR1, CD83, SEC11C, LGI4, CDH5, ANGPT2, ZG16B, G0S2, PPP1R1B, RBP7, EGR1, CNP, UBC, SOX17, EZR, PLA2G2A, LHFPL6, MIA, KRT14, SERPINB1, RPLP0, RPS3, GLUL, MYDGF, CCN1, PSORS1C2, CTSK, TINAGL1, ENO1, LY6D, VWA1, MT-ATP6, SEC62, C1QC, NKG7, TUBB2B, ZFP36L2, OSTM1, RGS16, PRRX1, TUBB, JUN, ASAH1, RPS19, TECR, SELENOP, LYVE1, CTNNBIP1, ADH1B, MYC, CCL3, ELN, SAT1, HTRA1, S100A8, XBP1, SELE, CNFN, MDK, EPAS1, CSRP2, SMTN, LCE1B, GATM, GJA4, CD24, ITGB1, ECH1, DUSP4, FMOD, EGFL7, CPE, COX4I1, COL1A2, EIF4A3, RPS2, MRPS6, DES, TMEM176B, CADM3, PPA1, CLDN1, DERL3, PRSS23, MT4, CADM1, CXCL3, KRT15, TTC3, SERPINB9, GPC3, KLK7, MT3, FCER1A, COL17A1, TWIST2, ATP5MC3, CD9, SNCG, STAC2, WFDC3, TOP2A, PCSK2, HYAL2, PCNA, APOD, LEPROTL1, CFL2, SLURP1, ATP5F1A, TMEM45A, CRIP2, VCAN, GPX3, NRN1, TYMS, ICAM2, PI16, ACTA2, GABRP, ROPN1B, SBSN, MARCKSL1, GJC3, IL1B, HLA-C, CDKN3, SELENOK, MFAP5, DAPL1, DDIT4, STMN1, TPSB2, ZBTB20, HSPA1A, RPLP1, NTM, IL37, PHLDA2, CMA1, ADIRF, IL18, HLA-B, MLIP, ISG20, MMRN1, IFITM3, S100A6, CSTA, VWF, NR4A1, SH3BGRL3, CD52, KCTD12, FABP4, ASPM, CCL2, MATN2, AIF1, KRT7, C1S, TFPI, LBH, CTSV, COX6A1, ITM2C, GNAS, NBL1, SYT8, TNFRSF17, RGS2, PKP1, FOS, SRGN, DCXR, S100A7, SELENOM, RGS13, HLA-DPB1, OGN, SVIP, RHOH, TCF4, CXCL8, MT-CO3, SLC25A5, DHCR7, ADGRL4, ACTN1, PPDPF, PDLIM3, PRDX1, IFITM1, SARAF, SRD5A1, CTHRC1, MMP7, IGFBP3, STOM, GIMAP4, RPS18, TYRP1, CYB561A3, BBOX1, AQP1, CRISPLD2, CDK1, IL32, CLDN5, TUBB2A, SLC12A2, FABP5, ZNF331, MS4A2, ATF3, FGF7, TIMP1, NCCRP1, LMCD1, RAMP1, PLXDC1, SOD3, RPL10A, CST6, HSPA12A, PCP4, CD74, FXYD6, SPINK5, KIF19, COL11A1, STEAP4, COL1A1, HSP90AA1, IER3, RGS1, MITF, PPP1R15A, SULT2B1, COXFA4L3, GPR143, S100A13, SMC4, LGALS1, EMCN, FLG2, LTC4S, CXCR4, TGFBI, RAMP2, FKBP11, ARHGDIB, TMEM59, SERTAD1, PLEK, SMIM22, CLEC14A, PLEKHB1, RPL3, LIMCH1, SLMAP, DEFB1, FILIP1L, SECISBP2L, DKK2, ANGPTL7, HLA-E, MGST1, DNAJB9, MCAM, RPS9, GNG11, COTL1, RPL7, LY6E, MYL9, PLN, CCNB2, SRP14, SPARC, EFEMP1, HLA-DRB5, DPT, MT-ND3, ITGA8, IL33R, FLG, CCL4L2, PROX1, MT2A, CYBA, DCN, SGCE, S100B, AWAT2, EHF, UBB, CD79A, CTSG, C1QB, SRGAP2B, JUNB, CLDN10, RAB32, COL3A1, SDC4, SPRR1B, FHL1, IRF1, GPR183, HPGD, CNN1, CHCHD10, CITED2, PTP4A3, PTMA, DEGS1, KLK5, PRX, CYCS, TAGLN, PCOLCE, HLA-DQB1, PRNP, LAPTM5, TNN, PLAAT3, CYBRD1, CCL19, APOC1, SERPINF1, BIRC5, PRDX4, F2R, ARHGAP29, SFRP4, MPZ, MT1E, ELOVL5, DNAJA1, KLK11, PRXL2A, PGRMC1, SPRR2E, HSPH1, TSC22D4, DNAAF1, LUM, CCL3L1, SPCS2, CALD1, CLDN4, CAVIN1, TOB1, IGFBP7, PERP, KRT18, MCOLN3, RASD1, CXADR, MT-CO2, KLF4, MGP, PTPRC, LYZ, SPARCL1, C3, KRT25, TKT, SRPX, CLIC4, IFI27, MYL6, ATP1B3, S100A14, STK4, CLEC2D, CCNB1, SOX2, PLAC9, CDC20, CD3D, SPINT2, RHOBTB3, CALML3, LGALS3, AQP5, CST3, PHGDH, COXFA4L2, C1QA, TSPAN8, SYNM, JCHAIN, KRT1, LCE2B, LCE1C, FADS1, RAB11A, MYOT, PPIC, KRTDAP, DEPP1, ACSBG1, MSMO1, SLC25A4, CKS1B, PRDX2, DSC3, MYLK, COL6A1, ASPN, GJB2, RB1, HEY1, NGFR, SPINT1, PECAM1, DUSP1, SDF2L1, ENG, ANKRD28, AKAP12, DNASE1L2, COL6A3, PLLP, SLPI, CXCL14, HSPA2, FBLN1, SLC25A6, TSPAN7, MFSD12, TACSTD2, MT-ND5, PLAT, SOX9, PMP2, PMVK, NR4A2, RPL13A, DST, GAPDH, ALOX5AP, SYNPO2, CRCT1, F13A1, CXCL2, LGALS7, ACSL1, KRT16, KRT5, S100A16, HSPA1B, DBI, MKI67, MLANA, FDPS, LPL, CTSD, ACTB, FTH1, CIDEA, LMOD1, CD151, HLA-DRA, GEM, S100A1, JPT1, COX7A2, S100A3, DKK3, SPRR2B, TM7SF2, CCL21, HLA-DRB1, CD48, RND3, COX8A, LOXL1, RHOV, FGFBP2, SAA1, GPNMB, SLC22A3, IDH1, COL18A1, SPCS1, GMPR, ID4, CLDN3, EMP2, TMSB4X, PHACTR1, PTTG1, TNMD, ECRG4, NFKBIA, HLA-DQA1, DCD, SLC38A2, ACTC1, CSRP1, ACTG2, BSG, S100A4, SERPINE2
Column: 41467_2021_24607_MOESM6_ESM.xlsx-wholedataset_ourssc_top50_csv-Unnamed_1
Caption: Supplementary Dataset 3

Paper: PMC8289865
